Paper: PMC12383463
Source: Rummagene, which extracts columns of genes from supplementary tables. Genes are given as human symbols even where the study used another organism, and not in the table's order.

Column: biomimetics-10-00504.nxml-Table_A2-Type
Genes (7): F11, F3, F12, F8, F5, F7, F10

Column: biomimetics-10-00504.nxml-Table_A7-No; biomimetics-10-00504.nxml-Table_A8-No; biomimetics-10-00504.nxml-Table_A13-No; biomimetics-10-00504.nxml-Table_A14-No
Genes (10): F7, F8, F2, F3, F11, ATP5PF, F10, F5, F9, F12
